Paper: PMC7694264
Source: Rummagene, which extracts columns of genes from supplementary tables. Genes are given as human symbols even where the study used another organism, and not in the table's order.

Column: genes-11-01310.nxml--Gene
Genes (37): ASIC1 RGS2 PDE4B PGR CNR2 CCKBR TSPO GAD1 GLO1 GABRA5 TPH2 CCK COMT ACE HCRTR2 SLC6A4 HTR1A NTRK3 NPS GHRL DBI MBL2 IKBKE BDNF ADORA2A TMEM132D GABRA6 NPSR1 CCKAR HTR2A GABRB3 AVPR1B FOXP3 DRD1 MAOA CRHR1 CNR1

Column: genes-11-01310.nxml--Gene_Name
Genes (20): COMT CAMKK2 CHRNA4 TPH2 HTR1A CCK ELN SLC6A4 LSAMP RGS2 CCKBR ACE HTR2A IKBKE DRD2 P2RX7 MAOA IL10 BDNF ADORA2A
